Source: Rummagene, which extracts columns of genes from supplementary tables. Genes are given as human symbols even where the study used another organism, and not in the table's order.

Genes (1284): AARS1, ABCC1, ABCC9, ABHD11, ABI3BP, ACAA2, ACACB, ACAD8, ACADSB, ACADVL, ACBD5, ACE, ACO2, ACOT9, ACP3, ACSL4, ACSM1, ACSS1, ACSS2, ACTBL2, ACTN2, ACTN4, ACTR2, ADAM9, ADGRE5, ADIPOQ, ADO, AFAP1, AFP, AGL, AGPAT5, AHCY, AHNAK, AHNAK2, AHRR, AHSG, AIMP2, AK2, AK4, AKAP12, AKT2, ALDH16A1, ALDH18A1, ALDH1L2, ALDH5A1, ALG2, ALG5, ALKBH5, ALS2, AMOTL1, AMPD2, ANGPTL2, ANKLE2, ANKRD22, ANKRD44, ANP32E, ANXA4, ANXA6, ANXA7, ANXA9, AP1M2, AP2A2, AP3M1, AP3S1, APBB1IP, APEH, API5, APIP, APOA2, APOC2, APOC3, APOM, AQR, ARCN1, ARFGAP1, ARFIP1, ARFIP2, ARHGAP1, ARHGAP45, ARHGEF26, ARHGEF7, ARL1, ARL15, ARMC10, ARMC5, ARMCX3, ARPC2, ARPC3, ARRB1, ARSB, ARSL, ART3, ASAH1, ASAP1, ASPH, ASPRV1, ATG2B, ATG3, ATIC, ATP13A1, ATP1B3, ATP2A3, ATP6V1A, ATP6V1C2, ATP6V1D, ATP6V1E1, ATP6V1F, ATP6V1G1, ATP6V1H, ATP8B2, ATXN10, ATXN3, AVIL, B3GLCT, B4GALT1, BAK1, BANF1, BAZ1B, BCAS3, BCAT1, BCL9L, BET1L, BGLAP, BICD2, BICDL2, BIN1, BLTP3B, BNC2, BPNT2, BRMS1L, BROX, BSDC1, BTNL2, BUD31, C2, C8A, C9, CA13, CA4, CAB39L, CADM4, CALR, CAMK1, CAMKK2, CAMSAP3, CANT1, CAP2, CAPG, CAPN1, CAPN5, CAPNS1, CAPRIN1, CARM1, CARS2, CASP6, CASP8, CASP9, CBFA2T2, CBX8, CC2D1B, CCDC102A, CCDC47, CCDC80, CCL16, CD248, CD276, CD74, CD93, CD99, CDH1, CDH13, CDK5RAP3, CDSN, CEBPB, CEBPD, CENPC, CFAP410, CFB, CHEK2, CHMP4B, CHMP4C, CHMP5, CILP, CKB, CLCC1, CLDN1, CLDN3, CLDN5, CLEC11A, CLIC1, CLIC3, CLIP1, CLMN, CLNS1A, CLSTN1, CMAS, CMTR1, CNIH4, CNN1, CNOT1, CNOT12, CNOT6L, COG2, COG3, COG8, COL15A1, COL1A2, COL5A1, COL5A3, COL8A2, COLGALT1, COMMD3, COPA, COPB1, COPB2, COPE, COPG1, COPS3, COPZ2, CORO1A, CORO2B, COX5A, COXFA4L2, CPB2, CPNE3, CPSF3, CPT1A, CPXM1, CPZ, CREG1, CRELD2, CRKL, CRLF3, CRLS1, CRNN, CRPPA, CRTAP, CRYBG1, CRYL1, CSDC2, CSN1S1, CSTA, CSTF1, CTH, CTHRC1, CTNNA1, CTSB, CTSF, CTU2, CUL3, CUTA, CXADR, CXCL14, CYB5A, CYLD, CYP2A6, CYRIB, DAAM2, DAB2, DAD1, DAG1, DAPK2, DAPK3, DAXX, DBN1, DBNL, DBR1, DCN, DCTN2, DCTN3, DCTPP1, DDHD1, DDOST, DDRGK1, DDX21, DDX24, DDX31, DDX39A, DDX39B, DDX3X, DDX5, DEF6, DES, DGAT1, DHRS12, DHRS7, DHRSX, DIAPH1, DIS3L2, DLG3, DLK1, DLX3, DMAC2L, DMD, DMTN, DNAJA2, DNAJB1, DNAJB2, DNAJB6, DNAJC19, DNAJC25, DNAJC3, DNASE2, DNPH1, DPH1, DPM1, DPP4, DRAP1, DSCAML1, DSG3, DUS3L, DUSP23, DUSP3, DYM, ECM2, EEF1AKMT2, EFHD1, EFHD2, EGFR, EHD1, EHD3, EIF2AK2, EIF5, ELOVL3, ELP4, EMG1, EML1, EML2, EMP1, EMP3, ENDOG, ENG, ENGASE, ENO1, ENPP1, ENTPD5, EP400, EPB41L2, EPB41L3, EPCAM, EPHA2, EPHB2, EPN2, EPS8L2, ERAP2, ERC1, ERCC3, ERGIC1, ERH, ERLIN1, ERMP1, ESRP2, ESYT2, ETHE1, ETNPPL, EVI5L, EVPL, EXOC7, F13A1, F3, FABP2, FABP5, FADS6, FAHD2A, FAM114A1, FAM180B, FAM234A, FAM32A, FARP2, FBL, FBN2, FBP1, FBXW8, FCGRT, FERMT2, FERMT3, FETUB, FGA, FGB, FHIP1A, FHIP2A, FHL2, FHOD1, FILIP1L, FIP1L1, FITM2, FKBP10, FKBP5, FKBP7, FKBP9, FLNA, FMO5, FN3K, FNDC3B, FNTB, FOXE1, FREM2, FRMD8, FSCN1, FSTL1, FTO, G3BP2, G6PD, GAK, GALM, GALNT2, GALNT7, GALT, GAMT, GAS6, GAS7, GATD1, GATM, GBF1, GET1, GFM1, GFOD2, GFPT1, GFPT2, GIPC1, GJB1, GJC3, GLB1, GLG1, GLRX, GLT8D1, GLT8D2, GLUD1, GLYATL2, GMFG, GNG10, GNG11, GNL1, GNPDA1, GNPDA2, GOLGA2, GOLGA3, GOLIM4, GOLM1, GOLPH3, GOPC, GOT1, GPC4, GPCPD1, GPHN, GPI, GPR107, GPT2, GPX3, GPX7, GPX8, GSDMA, GSDME, GSN, GTF3C1, GULP1, GUSB, GYS1, H1-1, HAPLN1, HBB, HCLS1, HDAC1, HDDC3, HDHD5, HEATR3, HELZ, HERPUD1, HIBADH, HID1, HIP1R, HK2, HLA-C, HMOX1, HNRNPAB, HNRNPC, HNRNPM, HOGA1, HOXA6, HPCAL1, HPX, HRG, HSCB, HSD17B10, HSDL1, HSF1, HSP90B1, HSPA12A, HSPA12B, HSPA1A, HSPB6, HTT, HUWE1, HYI, IAH1, IDE, IDH2, IFFO2, IFIT3, IGF2, IGF2BP2, IGF2BP3, IGFALS, IGFBP3, IK, IKBIP, IL16, IL33, ILF2, ILK, INA, INPP5D, INPPL1, IRAG1, IRS1, ISG20L2, IST1, ITCH, ITGA11, ITGA3, ITGA5, ITGA7, ITGB2, ITGB3, ITGB4, ITIH1, ITPRID2, IWS1, JAM3, JMJD6, JPH2, JUND, KCTD5, KDELR1, KDELR3, KDF1, KDM3A, KDM3B, KDM4A, KHK, KIAA2013, KIDINS220, KIF13A, KIF1B, KIF2A, KLHDC4, KNG1, KNOP1, KRT74, KRT84, KRTDAP, LAMA3, LAMA4, LAMA5, LAMB1, LAMB3, LAMC2, LAMP1, LAMP2, LAP3, LCP1, LDHA, LDHB, LECT2, LEMD2, LGALS7, LGALSL, LHPP, LIG1, LIMCH1, LIMS2, LMAN1, LMAN2, LMNB1, LMOD1, LMTK2, LOX, LPCAT1, LRG1, LRP1, LRP2, LRPAP1, LRPPRC, LRRC47, LRRC59, LRRFIP1, LRSAM1, LSM8, LSP1, LSS, LTA4H, LTBP2, LTBP4, LUM, LVRN, LYG2, LYPD5, LYVE1, MAB21L4, MACF1, MAGI1, MAGI3, MAL2, MAN1A2, MAN2A1, MANBAL, MANF, MAOA, MAP1A, MAP1B, MAP1S, MAP2K3, MAP6, MAP7D3, MAPK13, MAPK7, MAPRE2, MARCHF6, MARK3, MAT2A, MAT2B, MATN4, MCAM, MCM3, MCM4, MECP2, MECR, MED1, MEN1, MESD, MFSD8, MGAT1, MGP, MGST1, MIA3, MICAL1, MICU2, MID1, MLEC, MMAB, MMP14, MMP2, MMRN1, MMS19, MNMIP1, MOGS, MON2, MORC3, MPC2, MRC2, MRPL21, MRPL54, MRPS15, MRPS18A, MRPS26, MSRB3, MT-ATP6, MT3, MTA3, MTFR1, MTFR1L, MTHFD1L, MTMR1, MTMR14, MTR, MTURN, MUSTN1, MVD, MX1, MXRA5, MYH11, MYH14, MYH9, MYL3, MYL9, MYLK, MYO18A, MYO1E, MYO1F, MYO5A, MYO5B, N4BP1, NAALADL2, NAB2, NADK2, NAGLU, NANS, NAPA, NAV2, NAXE, NBEAL1, NCAPD2, NCOA1, NCS1, NDE1, NDRG4, NDST1, NDUFA6, NDUFB8, NDUFS7, NEBL, NECAP1, NECTIN1, NEDD1, NEDD4L, NEFL, NEFM, NELFB, NEMP2, NFATC4, NFIA, NFIB, NFIC, NHERF2, NHLRC2, NID2, NIFK, NIPSNAP2, NKAPL, NLE1, NMT1, NMT2, NOP56, NOX5, NPC2, NPEPL1, NPTN, NRP1, NSDHL, NT5C, NT5C3B, NUB1, NUCB1, NUCKS1, NUDCD2, NUDT1, NUDT14, NUDT16L1, NUDT9, NUMA1, NUP107, NUP210, NUP35, OAF, OARD1, OCIAD1, OGFOD2, OGN, OLFML3, OPTN, ORC4, ORMDL1, OTUB1, OTUB2, OXSR1, P3H1, P3H3, P4HA1, P4HA2, PAAF1, PABPC1, PADI1, PAEP, PAK2, PALD1, PALM, PALMD, PALS2, PAN2, PARD6G, PARK7, PARP2, PARVB, PBDC1, PBXIP1, PC, PCDH1, PCK2, PCMTD1, PCOLCE, PCTP, PDCD4, PDGFRL, PDHX, PDIA3, PDIA4, PDIA5, PDIA6, PDK4, PDLIM1, PDLIM3, PDLIM4, PDLIM5, PDLIM7, PDXDC1, PDXK, PES1, PEX11B, PEX14, PEX19, PEX2, PEX3, PFKL, PGD, PGM5, PHIP, PI16, PICALM, PID1, PIP4K2A, PIP4K2B, PITPNB, PKP2, PKP3, PLA2G4A, PLA2G4B, PLEC, PLEKHA5, PLEKHA6, PLEKHA7, PLEKHM2, PLOD1, PLOD3, PLP1, PLS1, PLS3, PLVAP, PLXNB2, PMM2, PMVK, PNISR, PNO1, PNPLA8, PODN, POFUT2, POGLUT1, POGLUT2, POGLUT3, POLDIP3, POLG, POLR1D, POLR2I, POLR2M, POLR3A, POLR3C, POMP, PON1, POP5, POSTN, PPA1, PPAT, PPCS, PPFIBP2, PPIB, PPIC, PPIL2, PPIL3, PPME1, PPP1R12B, PPP1R13L, PPP1R14A, PPP1R1A, PPP1R2, PPP1R21, PPP1R7, PPP2CB, PRAF2, PRDX1, PRDX2, PRELID3B, PRIM2, PRKAR1A, PRKCI, PRKCSH, PRKRA, PRNP, PRPF31, PRPS2, PRR12, PRRX1, PRSS8, PRTFDC1, PRX, PSAT1, PSENEN, PSMA7, PSMB1, PSMB10, PSMB2, PSMB8, PSMB9, PSMC5, PSMD13, PSMD2, PSMD8, PSME1, PSMF1, PTDSS1, PTGDS, PTGES, PTGFRN, PTGIS, PTGR3, PTK2, PTK2B, PTPN1, PTPN12, PTPN13, PTPN2, PTPN6, PTPRC, PTPRG, PTS, PTX3, PXK, PXN, PYGL, PYGM, QPCTL, QSOX1, QSOX2, RAB24, RAB25, RAB2A, RAB38, RAB5A, RAB7B, RAB9A, RABGGTB, RAC2, RAD23B, RAI14, RAP1GDS1, RAPH1, RASA4B, RASL12, RBBP4, RBBP5, RBBP7, RBPMS, RCC2, RCN1, RDH12, RDX, REEP6, RER1, RFTN2, RHEB, RHOQ, RHOT1, RHPN2, RIGI, RILPL1, RIPOR1, RIPOR3, RMDN3, RNF113A, RNF114, RNF213, RNF25, RNF39, RNGTT, ROR2, RPA3, RPL13A, RPL37, RPL7A, RPN1, RPN2, RPS6KB2, RRAS, RRBP1, RRP15, RSRC2, RTCA, RTKN, RTN4, RWDD1, RYR3, S100A13, S100A14, S100A2, S100B, SACK1G, SACS, SAR1A, SAR1B, SARAF, SARDH, SARS1, SART3, SAT2, SBSN, SCAF1, SCAI, SCAMP2, SCARA5, SCARB1, SCGB2A2, SCLY, SCRIB, SCRN2, SDHD, SEC13, SEC14L2, SEC14L3, SEC22B, SEC23A, SEC23B, SEC24A, SEC24C, SEC61A1, SELENBP1, SEMA4B, SENP6, SEPSECS, SEPTIN9, SERPINA1, SERPINA5, SERPINA7, SERPINB2, SERPINC1, SERPINF2, SERPING1, SERPINH1, SET, SETD1A, SF3B1, SF3B3, SFXN1, SFXN5, SH3BGRL, SH3BGRL3, SH3BP4, SH3GL2, SH3PXD2A, SH3PXD2B, SHBG, SHPK, SHTN1, SIAE, SIPA1, SIRPA, SLC12A2, SLC12A6, SLC15A4, SLC16A3, SLC16A7, SLC25A11, SLC25A32, SLC25A4, SLC25A46, SLC26A3, SLC2A1, SLC35A1, SLC35B4, SLC35D1, SLC38A10, SLC39A7, SLC3A2, SLC44A2, SLC6A14, SLCO2A1, SLMAP, SLTM, SMARCA5, SMC3, SMPDL3A, SMPDL3B, SMTN, SMUG1, SNCA, SNCG, SND1, SNRK, SNU13, SNUPN, SNX3, SNX30, SOD3, SORBS1, SORD, SORL1, SORT1, SOX9, SP6, SPARC, SPATS2, SPATS2L, SPEN, SPIN1, SPINK5, SPON1, SPTAN1, SPTLC3, SRA1, SRSF2, SRSF7, SSBP3, SSC5D, SSR1, SSR3, SSRP1, ST7, STAM, STAP2, STARD5, STAT1, STAT2, STAT3, STAT5A, STK17A, STK38, STK4, STON2, STRA6, STT3A, STX17, STX4, STXBP1, STXBP6, SUMF1, SUOX, SVIL, SYMPK, SYN1, SYNJ2, SYNM, SYNPO2, SYTL1, TAGLN, TAGLN2, TAP2, TAPBP, TAPT1, TBC1D1, TBC1D10B, TBC1D13, TBC1D15, TBC1D22A, TBC1D24, TBC1D5, TBL1XR1, TBL2, TCAF1, TCAF2, TCEAL4, TCTN3, TECR, TENM4, TENT5A, TESK2, TEX2, TF, TFAP2A, TFG, TFRC, TGFB1I1, TGM5, THADA, THBS2, THBS3, THEM4, THNSL1, THOC6, THRAP3, THTPA, THYN1, TIMM50, TIMM8B, TJP1, TJP2, TKT, TLE3, TLE4, TLN2, TM9SF3, TMED1, TMED10, TMED3, TMED4, TMEM119, TMEM165, TMEM167A, TMEM201, TMEM259, TMEM51, TMEM65, TMEM87A, TMF1, TMPO, TNPO2, TNRC6B, TNS1, TNS2, TOMM22, TOMM40, TOP2A, TP53I3, TP63, TPBG, TPI1, TPM4, TPMT, TPP1, TPPP3, TPRKB, TPSB2, TRAFD1, TRAM1, TRAM2, TRAP1, TRAPPC3, TRAPPC5, TRIAP1, TRIM25, TRIM29, TRIM4, TRIP11, TSC1, TSC22D3, TSG101, TSLIG1, TSLIG3A, TSPO, TSR1, TTR, TUBA4A, TUBB, TUFM, TUFT1, TWIST2, TXNDC17, TXNDC5, TXNIP, UAP1, UAP1L1, UBAC1, UBE2J1, UBE2Q1, UBR3, UCHL5, UCKL1, UGP2, UNC119B, UNC5B, UPP1, USO1, USP15, USP24, USP5, USP7, UTP11, VAMP4, VAMP8, VARS2, VASP, VAT1, VCAN, VCP, VCPIP1, VPS51, VWA5A, WASF3, WASHC1, WASHC2C, WDR6, WNK2, XRCC5, XRN1, XXYLT1, XYLB, YIPF3, YIPF5, YTHDC1, YWHAH, ZC3HAV1L, ZCCHC24, ZFAND2B, ZHX3, ZNF185, ZNF609, ZNRF2, ZZEF1
Column: 12864_2025_11345_MOESM5_ESM.xlsx-Sheet2-Table_S4_Statistical_analysis_of_differentially_expressed_proteins

Paper: PMC11829391
